Paper: PMC8752757
Source: Rummagene, which extracts columns of genes from supplementary tables. Genes are given as human symbols even where the study used another organism, and not in the table's order.

Column: 42003_2021_2992_MOESM8_ESM.xlsx-Sheet1-Supplementary_Data_5_Information_of_primers
Caption: detailed information of the primers used in this study is provided in Supplementary Data **5**  Supplementary Data 5
Genes (5): CCN2, PLAU, GAPDH, CRYAB, MARK3

Column: 42003_2021_2992_MOESM4_ESM.xlsx-Sheet0-Supplementary_Data_1_MARK3_overexpression_exerts_tumor-suppressive_effects_in_OVCAR3_cells
Caption: oncogenic signaling pathways, RNA-seq analyses were conducted using MARK3-inducible OVCAR3, yielding downregulated (n = **1**)  Supplementary Data 1
Genes (1306): PDCD10, UCP1, SMAD4, FST, ERBIN, SH3GLB1, CACNA1C, TRRAP, ANGPT2, TP73, EP300, WNT5A, DGCR8, DIO2, IL5, MXI1, CAV1, SASH1, PSEN2, DGAT1, APOA1, CNGA3, NR1D1, TLR9, MAP3K1, ITGB3, ARNT, SRF, MTPN, S100A8, KRAS, BMP4, LIPE, AMOT, RASSF8, DDB2, FOXO3, RNASEL, MST1R, PIAS2, FOXM1, MYC, SNW1, CSF1, EPN3, IREB2, MAP2K2, ID4, STK3, CST5, MYOC, ACVRL1, HDAC1, SAV1, PML, CDK8, GATA1, PTH, MUC1, CHUK, MAPT, ING4, NFIC, AK1, HOXA9, HSP90AA1, WNT2, FGFR4, RCE1, FANCC, TBXT, CREB3L1, SP3, STAT5B, CENPX, DES, RPS6KA5, NR3C2, DNMT1, ARID1B, FLT1, CD28, KDM5B, RNF187, GFI1, NDRG1, HIC1, C5AR1, TRAP1, SETD2, ALKBH5, BIRC2, CD70, CRP, BCL6, CLU, ELL, HSPA5, SLC9A1, AHR, EGR3, CNBP, AREG, ADAMTS5, FMO3, NFYA, TFF3, PLN, DYNLL1, SOX11, TCF7L2, ZIC2, EMP2, TFE3, GRN, HSF2, RNF20, MYB, CTSD, F2RL1, ACTB, CDKN1A, LRAT, NOTCH3, NOX1, SULT2B1, DLC1, PACS2, EDN1, SRSF1, BUB3, MLXIPL, CLOCK, CUX1, YWHAZ, ERCC4, PNN, HOXB4, IL2RB, ANGPT1, ERVW-1, ABCA1, ARHGEF11, GNA11, PADI2, PROK2, CSHL1, TRIB1, ID1, CEBPB, EIF3E, TGFB3, TNFSF13B, TGFBR1, ETV5, CRTC1, RBPJ, PLAUR, SRY, ATF1, POU5F1, PPP2R5C, LIN28A, ADIPOQ, ADAM17, KLHL2, URI1, CCNE1, RETNLB, ATAD2, MS4A1, CXCR1, RBBP8, TLX1, C3, HIF1A, RAMAC, GNA12, IAPP, HNRNPA2B1, RAB1B, RELA, CREM, DCN, WWP1, SLC29A1, TAF4B, NFKB1, GRP, THRSP, SLC6A2, NFYB, ELOA, ROCK2, SP2, RTN4, IGF2, SND1, APBB1, NRXN1, LTBP4, KSR1, FTMT, PKM, NASP, ZIC1, SIRT2, EIF2S1, RBCK1, PGR, SFRP1, PRKN, HMGCR, E2F1, SLC25A13, NCOA3, P4HB, OSM, TRPC1, GAST, GDF9, ATP7B, MSI1, BHLHA15, IFI16, MAPK8IP1, CLDN4, IFNG, SMARCE1, CDC37, ACO1, CDK1, SMC3, FOLR1, JUNB, ADRA1B, SNRNP70, GNB1, PAX3, WNT3A, GSTA4, GCK, MYZAP, ACACA, MAFF, IL2RA, DPP4, SPTLC2, ERBB4, ZNF143, VHL, ANXA2, ETS1, HELLS, PROKR1, NR3C1, ELF3, MED13, INS, FAS, IL13, CST3, CYSLTR1, PCYT1A, INHA, CDC27, RGCC, PPARGC1B, ZEB2, ATP2A2, RHOJ, NRG4, CLEC11A, PRKCZ, NOX4, TGFA, HSF1, ALOX5, MPZ, CBX3, PKP2, BSCL2, AR, MAPKAPK3, CDX2, ALDH2, AATF, TRPM8, PPP3R1, CSNK2A1, MYD88, PLA2R1, JUN, PIAS1, AMOTL2, ERF, CXCL12, ADORA2A, IGFBP7, GNL2, EGF, MAPK9, MAPK3, NUMBL, KLF6, SOX4, ETV4, TRAF7, E2F4, AFF4, FOXO4, F2R, EHF, LASP1, CDC42, NME1, ISG15, PNPLA8, GLI2, CYB5R4, SERPINB5, PSEN1, FMR1, FOS, TFDP1, MAX, CDK2, PER1, TLR4, SUMO2, TGM2, DAB2, RAF1, CSF3, NUPR1, PTP4A3, CFB, TNF, ATF4, SRSF3, MMP2, SBDS, DAPK3, KNG1, RRP1B, PPP3CA, PLSCR1, SPTBN1, LMNB1, TGFBR2, CCNT1, KLF16, FASN, WDR5, CERS2, PEBP1, NRP2, NR4A1, MCM3, GNRH1, FREM1, SMARCB1, NPC1, AKT3, DDX17, EWSR1, CXCL8, SMARCA1, KLF4, MAPK13, XBP1, AGER, NDN, NUMB, HSD17B13, RBM17, BMAL1, CAMK4, KLK6, CDKN2A, EGFR, PSMB9, ATE1, PLD1, SCD, DTX1, MAPK11, NTRK1, CDKN1B, MIA, FOXO1, POR, CHFR, CAPNS1, PLK3, SRSF6, TXNIP, GLP1R, PKD1, HNF1B, RB1, RHO, CLTC, EZR, MMP14, TGFB1I1, GNB2, PRKCE, ATG7, NR1I3, RPRD1B, DNAJA3, GFI1B, INSR, SERPINF1, CALCA, CELF1, IL12B, RASSF10, CD40LG, TRPC4AP, MYOCD, PLAU, MAD2L1, CETP, JAG1, FASLG, DNMT3B, ESRRA, E2F6, RING1, IL32, NFYC, YBX3, RBX1, PPARG, TCOF1, ISL1, TEX11, NHERF1, PSMB8, IRF4, PIK3R1, ESR2, GTF2B, NFE2L2, EIF2AK2, WNT1, TAF4, MUC4, AHNAK, STAT4, TXN, MEOX2, MAPK14, DICER1, WT1, ATG5, SAFB, MAPK7, SH3BP2, ITGAV, MBTPS1, HOXC6, SLC13A1, CDH1, TF, RND3, ELF4, AKR1B1, DDX3X, FGFR2, EZH2, PRKAR1A, ZNF429, FADD, ITGA5, HIF3A, FABP5, TREM2, CYP1A1, RICTOR, STAT3, TFAM, A2M, AIF1, AZGP1, JUP, MTBP, IKBKG, SHC1, COLQ, ACOT13, FN1, YOD1, AXIN1, NUCLEOLIN, CTNNBIP1, ZNF385B, EIF2AK3, NFE2L1, CDCA7L, IL2RG, BRAF, BMP7, RASSF5, CD14, PRKCB, PRL, EGR2, FZD8, ATF3, SNAI1, SMO, PSMD10, SCGB1A1, TLR7, TGFB2, SNAI2, CNR1, PLAG1, ATF6, PTPN6, CCN5, YEATS4, TBX5, IL2, NDUFA13, NKX2-1, CSNK2B, GDF15, IL15, F7, SOX17, BRD2, RB1CC1, ZNF708, CD38, HDAC2, FOXP3, CNTF, GPI, CYBA, MCM4, FGF19, CDC25B, CD24, F2, IRS2, WNT3, GDF2, SREBF2, BMPR2, LGALS3, U2AF2, FGF10, BAG1, SLC18A2, ATP2A1, SAMSN1, GCLC, CASP2, MAPK1, EID2, ACLY, POU2F2, ZNF382, RBL1, SMAD2, MAPK8, IL3, TFEB, CASP8AP2, ALOX12, TBX2, SLC12A6, LEP, PRAG1, SUZ12, FGF1, NGFR, FGF7, OLA1, GNRH2, GPD1, RBM14, RPL11, ITGB4, KLF5, GNA14, BMI1, PRKAA1, MAP2K5, BRD7, KITLG, BACH1, MEN1, E2F2, GNMT, ETV1, CTSG, MBD2, CDK19, CTBP1, TIMP3, FGF8, FREM2, MSI2, XRCC6, TNFSF10, RET, IQGAP2, SNRK, CDCA2, HUWE1, CD36, EEF1A1, MLX, IRF8, CXCR4, SGPP2, ITGA6, GPER1, XPO1, ZBTB17, THRA, IDE, KLK4, SOX6, MYCN, COMMD1, THBS4, SMURF2, ZEB1, PCBP1, MMP12, FOXA1, TBP, APP, BTG2, DYSF, CBX5, MCM2, RNF111, SUMO3, PDCD4, NEDD9, SERPINE1, JUND, MYT1, MIB1, PTGS2, DPH1, FGFR1, UPF2, MTOR, AGT, ARHGEF1, AGPAT2, CKS1B, COL4A3, PPP1R13L, PNPT1, HNRNPK, NCAM1, AMOTL1, SMAD3, PPARGC1A, POLR2A, RBL2, RBM5, DACH1, ACOX1, TNFSF12, MMP3, BCL2, CDK6, TTN, PPARA, IGF1R, TFR2, ITGB8, OGA, PTPN11, LCOR, S1PR3, GPR17, RHOB, ALCAM, DDX5, BCL2L1, ZMIZ2, NPC2, ATIC, GFAP, TASP1, IFRD1, CSF1R, SRSF2, FUBP1, E2F8, TRPV4, NRG2, NTRK2, PTH1R, DLX2, TNFSF8, DCAF1, KDM1A, PTBP1, STRAP, TNKS, CARM1, EFEMP2, SFTPA1, MDM2, IGF2BP1, LIMS1, ESR1, SMARCA4, UHRF2, ZNF431, TCF3, PCBP2, ADRA1D, TNFSF11, EFNA3, ATN1, PCM1, FSHR, RUVBL2, BCAR1, RLIM, MDM4, LCN2, FRAT1, NANOG, REM2, FGF3, CCN2, ATG16L1, EFNA5, ROCK1, PLG, IGFBP2, PDLIM2, NKX3-1, SREBF1, GAS2L3, PTPRR, BATF2, FOXO6, FABP2, FGF4, GLI1, GADD45G, VDR, VAMP7, EPO, ZAP70, APOB, PDIA6, ARHGAP1, PRTN3, SELENOS, PDX1, MBD3, ENO1, MET, SET, TYMS, TRIB3, HTT, SURF1, ESRRG, RARA, IGF1, PROK1, PTEN, IPPK, CNOT7, XIAP, THBS1, TRIM28, PLK1, LIMS2, CASP1, TFRC, IGF2BP2, SNRPE, AKT1, IPMK, YAP1, HOXB13, LIN9, FBXO2, S100A9, ZUP1, TEAD2, NDUFAF3, PPP2R5A, TERF1, CCN4, SPARC, TLE1, PHB2, DPY30, CEBPA, MED1, HR, IL6, CIDEC, RARB, ELOVL5, APBA1, SOD1, LCAT, S100B, LARP1, SP100, MUC16, DYRK1A, OGT, LIMA1, LPL, KDM4C, OSBPL8, ROR2, PTK2, S100P, SP4, BCKDHA, PIN1, RUNX1, POLR3G, GSK3B, XDH, CYP7A1, PARG, PRRX1, RXRA, BMP2, CD44, PIWIL4, NID1, NR0B2, THPO, HNF4A, DACT3, FHL2, NRG1, IL1A, ZNF254, ATP1A2, TRAF2, PCYT2, CBX1, CCDC3, NLRP12, E2F5, SOX2, MAPKAPK2, AP2A1, OMG, MACROH2A1, KLF11, DVL1, DMP1, RASSF1, ELP3, SAT1, PCDH11Y, PRKCG, PRKAA2, TSC2, PTPN1, KLF3, MITF, CR1L, NR1H3, NCOA6, MAP2K6, TRADD, NGF, TWIST2, CCL5, NELFB, SPHK1, CUL4B, HGF, KIF3A, GABPA, LPIN1, GPC3, DGAT2, XRN2, NRAS, INSIG2, ELK1, GRHL2, CSNK2A2, MMP9, PORCN, SPTAN1, GH1, SPRY2, CSRP3, ORC1, PARP1, GTF2I, ERBB3, PRKG1, EFNA4, HDAC6, PRMT5, ARHGAP21, TDO2, EFNA1, ZNF217, PPP1R1B, MAPK10, CDC6, BMP10, CHEK1, BACE1, ATM, IL31, NOS2, PAX7, PTK2B, CHD3, HOXD3, THRB, COL18A1, CDC20, EIF4G2, TP53BP2, PTGES3, NIBAN2, SSRP1, ADRA1A, MAFK, SERPINA1, SRPK1, SATB1, SOX3, EOMES, NEUROG1, ZBTB33, MECP2, KCNIP3, DHX9, PCGF2, ARHGDIG, POU2F1, SLC3A2, S100A6, BDNF, TARBP2, SUPT16H, TRH, FAM3B, COP1, IFNB1, IL4, CLDN6, DNAJB4, PRKAG3, ENG, RUVBL1, EGLN1, FZR1, TCF4, ZBED1, EFNA2, WNT7B, SIRT1, SMOC2, HMGA1, ITGB1, TNKS2, THY1, PAF1, CCN1, RIPK2, STAT5A, FGF2, GATA4, CTNNAL1, ELK4, SYVN1, WASF1, RANBP9, CNTFR, NMB, NRF1, EPAS1, PRKCD, PRNP, PLIN5, EGR1, HMGB2, TWIST1, PAK1, NF1, HOXA3, IRS1, MAP3K3, UTRN, HSPA9, MEF2D, MCL1, DOT1L, DRAP1, MAP4K4, CD22, MYCBP, RAC1, TLR3, MYBL2, BTNL2, MAML1, CTSB, CD40, SRC, ID3, OBP2B, TEAD4, TDG, GMNN, FGF21, PSMC3, NOG, LEF1, EP400, ABL1, ARNT2, SIN3B, KLF2, GNA15, KDM2B, RPS6KB1, REL, CAV3, HES7, GHRH, RAC2, HYAL1, CDK2AP1, RPL15, APC, VEGFA, RAE1, TOR2A, SMAD1, PDE3B, HSD11B1, CREBBP, HDAC3, ACACB, SAFB2, HBEGF, TRPM2, HBP1, UBD, TFAP4, WDR82, ZBED6, NEDD4, MFSD2A, PIK3CA, EPCAM, PRKCI, LRP8, CDH13, FOXL2, NRIP1, PDE3A, MAGED1, GPS2, FH, HOXC8, ABCB4, RUNX3, DCX, CITED2, XRCC5, YY1, HOXD10, WNT4, MMP1, CERS4, NCOA4, GNAQ, LONP1, SERPINA3, UCHL1, TAL1, SRA1, H2AX, CHRM1, CD69, ZNF528, AQP1, SQSTM1, TSC22D3, SULF1, MKNK1, IKZF1, HAS1, MAPK12, STUB1, TRAF6, UPF1, PGAM1, ID2, BTC, ZNF665, RAP1GAP, CDK9, RIGI, LPAR2, MEMO1, SCAP, CDK5, IDH2, MST1, ZNF85, PIM1, PTTG1IP, RHEB, BMP6, ERG, TRIM37, PPRC1, PDGFB, MAFB, EIF3M, IL6R, BRMS1, WWTR1, ESRP1, NR1H2, CTNNB1, ERC1, PRKCA, MAPK15, ERBB2, HAO1, PBX1, IL17A, KHDRBS1, MAP3K14, EIF4E, HOXA10, CLCN1, SULF2, TBK1, EPHB4, ELOVL2, GNG2, PPP2R2A, TIMP1, SIX5, RABL6, IL1B, TXNRD1, JAK2, IKBKB, CLCN5, TNFRSF1B, MDGA2, WNT5B, RETN, ING1, MYLIP, PECAM1, KLF15, RHOA, RORA, FLI1, CIP2A, NOTCH1, HEXIM1, CHGA, ZNF451, MAT1A, SFRP4, CDH5, GATA6, MSTN, ZNF100, SP1, ZNF43, NCOR1, DOCK8, ATP8A2, ALOX15, KRT14, NKX2-3, CCR1, HRAS, TLR2, SPDEF, LEPR, HMG20A, VCAN, BRD4, SPP1, ACTL6A, BCL2L12, PTHLH, ZNF300, SFN, ERN1, PKNOX1, DMD, RUNX2, FGFR3, BUB1B, CNGB3, POLG, VDAC1, HDAC5, TCF12, DIABLO, CCND2, CREB1, VENTX, TERT, CELA2A, CBX7, ZNF91, TP63, LSS, MAP3K5, MAP3K8, GALNT6, FLOT2, TET2, PSME3, ECM1, BARX2, PUF60, SMAD7, SLC2A1, CHI3L1, LDLR, INHBA, PPARD, SH3TC2, CSF2, H1-3, CRTC2, MYOD1, SHH, EDN3, MAP2K7, PTPA, IARS1, FBXW7, MTA1, TGFB1, APOE, BANP, PTTG1, RPL23A, NAMPT, LRP6, TFAP2A, MAP2K4, RALA, INSIG1, DKK1, BRCA1, ELAVL1, ADCYAP1, CCND1, BOK, CBX4, F3, CLDN7, ITGA3, TP53, RXRB, NR2E1, GJA1, ACP1, HOXA13, MAP2K1, NPPB, TFAP2C, ABCB7, TCF7, GJA8, NFKBIA, DAB2IP, SEMA7A, ATF2, ICMT, HLX, SOX1, CDK4, H1-2, E2F3, SIRT6
